Paper: PMC10787010
Source: Rummagene, which extracts columns of genes from supplementary tables. Genes are given as human symbols even where the study used another organism, and not in the table's order.

Column: 12031_2023_2181_MOESM1_ESM.xlsx-Sheet1-Table_S1_12_types_of_programmed_cell_death_patterns_related_gene_sets
Caption: 2019; Zou et al. 2022. Forward analysis included a total of 1078 genes (Table **S1**)  Supplementary file1 (XLSX 25 KB)
Genes (553): CHCHD10 GCLM CUL1 ATP5IF1 AGTR2 ANXA6 UBB TRADD BAG5 DDIT3 BAX MNT MAP2K5 TYROBP ASAH2 SRC EYA4 DAPK2 ARMC10 DDIT4 CD5 E2F2 HNRNPK BCL2L1 ENO1 IL33 PARP2 SFN BCL3 SIAH2 NONO LCK P2RX4 BDNF TP53BP2 ING2 TICAM2 ABL1 CASP9 FGB MADD PLSCR3 PDK2 BAD INHBB UBE2K STX4 RELA SGPP1 IFI27 SH3RF1 HYAL2 IL1A STRADB CASP5 IL1B DDX3X GSDME ZMYND11 TOPORS MMP9 MSX1 PPP2R1B TERT TIMP3 DNM1L CD27 NDUFA13 CD28 PPIF KDM1A BCAP31 IFNG BCL2L2 PLEKHF1 MAPK8IP2 RIPK3 DDX5 TRIB3 HIP1 FGFR1 AKT1 VDAC2 UMOD DAB2IP PINK1 BCLAF1 BCL2L10 DPF2 ERN1 TLR4 GNAI2 SRPX PARK7 JUN DNAJA1 PRKCD PDCD6 PAK2 CX3CL1 STK24 S100A9 HINT1 RPS6KB1 EPO NUPR1 TICAM1 MCL1 STK11 STK3 PMAIP1 FASLG HSPB1 APPL1 POLB DIABLO IFI6 TNFRSF10A PDIA3 PRKN PPP1R15A G0S2 MUC1 ZSWIM2 ICAM1 PIK3R1 PPIA SELENOS ATF4 LRRK2 HMOX1 TNFRSF10B SLC35F6 ERO1A GSKIP COL2A1 HSPA1B PIAS4 PDCD5 DEDD2 TPT1 YWHAB CSF2 NME5 EYA2 HYOU1 NKX3-1 NANOS3 RNF41 CASP1 HTT PPARD DAP3 NOL3 FBH1 SOD1 PPP1R13B SLC25A5 NOC2L SMAD3 FSTL1 DAPL1 CD38 THBS1 AR NBN GHITM GRINA CTTN BCL2L11 EDA2R DDX47 PDX1 NFE2L2 BMP4 IL19 ACVR1B DIDO1 SKIL EPHA2 PHLDA3 RPL26 ACAA2 DEPTOR AATF CYLD SELENOK BAG6 DAPK1 OPA1 QARS1 MAPK9 ING5 CASP10 FGFR3 FAM162A GSK3B ERP29 PPP1CA NDUFS3 NGFR CYP1B1 TP53 CCK CSNK2A1 HGF ERCC6 CASP8 RTL10 YWHAE TNFRSF12A PDK1 TMEM161A KRT18 JMY PML IL12A IL2 RBCK1 TNFRSF10C BRCA2 ITPRIP TM2D1 CRADD AVP DAPK3 DCC LGALS12 TGFB2 MLH1 BRCA1 CAV1 TRAP1 SGMS1 CASP12 CD24 YWHAQ AGT ITGAM ZNF385B TGFB1 TNFRSF25 DELE1 CD44 SP100 CDKN2D GATA4 PTPN1 ACKR3 GNAI3 ITM2C BCL2A1 ATM FBXW7 KRT8 RPS7 DAP CFLAR BOK FHIT PRODH YWHAH SFRP1 MKNK2 TRAF1 CASP4 IFI16 TMC8 ITPR1 PERP XBP1 GSK3A BNIP3 IL7 GFRAL TMEM102 TMBIM1 BCL10 TRAF2 BMF FGA SERPINE1 RET MAP3K5 P4HB CDIP1 HIF1A GGCT MFF SSTR3 CRIP1 APAF1 PDPK1 YBX3 NOS3 UACA TP73 ATP2A3 CASP2 HRK BAG3 IGF1 NOG TPD52L1 SCG2 ACVR1 IL6R DNAJC10 CHAC1 STK4 FGG LY96 NLE1 CRH BAK1 ATF3 PRKDC TMEM117 CTNNA1 TNFRSF1B IFI27L2 PHIP UBE4B STK25 BMPR1B S100A8 CD74 HDAC1 CDKN1A EYA1 CXCL12 BCL2L12 FEM1B CASP8AP2 STYXL1 PTEN ZNF622 SNAI2 PCGF2 FAF1 TNFRSF1A NFATC4 ARHGEF2 RFFL DEDD DBH TRIAP1 BBC3 PPP3R1 PF4 YWHAG MAPK7 MAGEA3 SHISA5 SOD2 GSTP1 RTKN2 TMEM109 ERBB3 FIGNL1 MARCHF7 VNN1 SIVA1 FAS RNF186 PIDD1 PSEN1 POU4F1 CUL5 CD14 RHOT2 SHH CD3E YWHAZ NCK1 CIDEB ZC3HC1 MYBBP1A IVNS1ABP FGF10 PELI3 BNIP3L PIH1D1 TNF INS IL4 RNF183 CHEK2 PARP1 MDM2 CIB1 KITLG MIF CTH SFRP2 CREB3L1 PPM1F PAK5 BIK GABARAP EIF2AK3 HIPK2 CUL2 FASTK SORT1 FADD BLOC1S2 TAF9 ATP2A1 CSNK2A2 POU4F2 PEA15 NACC2 MSH2 BMP5 ZNF385A MUL1 TIMM50 IFNB1 HTRA2 MOAP1 PAWR BRSK2 PTPRC MAPK8 PLAGL2 ITGAV MAPK8IP1 BDKRB2 SGPL1 TFDP2 TNFAIP3 HSPA1A HIP1R SCN2A TRAF7 TAF9B GZMB HERPUD1 SERINC3 JAK2 CEBPB CUL4A INCA1 CD70 INHBA GPER1 FIS1 PSME3 TCF7L2 NCK2 WWOX PDCD10 PRELID1 ARL6IP5 PTH PRKCA ZNF205 HMGB2 FXN PRDX2 CCAR2 PRKRA GATA1 BIRC6 SCRT2 LTBR MAEL ELL3 URI1 YAP1 NHERF1 HIPK1 RAF1 WDR35 GPX1 FAIM GDNF IL20RA COA8 ITGA6 SEPTIN4 TRIM32 UNC5B CAAP1 IFI27L1 NGF SFPQ TGFBR1 TLR3 PLAUR FZD9 MLLT11 RB1 FNIP2 TNFSF12 BID P2RX7 FYN CREB3 ERN2 BTK ADORA1 MELK WNT4 DYRK2 RIPK1 MPV17L ZDHHC3 MSH6 TMBIM6 TRIM39 LGALS3 PSMD10 DDIAS CLU NOX1 RPL11 RPS3 PTPN2 AIFM1 CUL3 USP28 NR4A2 BCL2 TMEM14A CASP3 RPS27L AEN PTGIS E2F1 NMT1 CX3CR1 TFPT TNFSF10 BCL2L14 PPP3CC IKBKE BECN1 TP63 CTSC HRAS RNF34 MAZ ARRB2 DAXX PYCARD USP47 HIC1 TXNDC12 EP300 FAIM2 EYA3

Column: 12031_2023_2181_MOESM1_ESM.xlsx-Sheet1-Unnamed_1
Caption: 2019; Zou et al. 2022. Forward analysis included a total of 1078 genes (Table **S1**)  Supplementary file1 (XLSX 25 KB)
Genes (51): NLRC4 PLCG1 CHMP3 IRF1 TP53 CASP3 CASP9 NLRP6 HMGB1 TNF GSDMB NOD1 IRF2 SCAF11 GSDMA CHMP6 CHMP2B GSDMD CASP8 IL1B TIRAP IL1A TP63 NLRP7 CHMP4A IL18 BAX CHMP2A NLRP2 CHMP4C PYCARD GPX4 CASP6 NLRP1 CYCS GZMB NLRP3 GSDME PJVK NOD2 CASP1 PRKACA BAK1 CASP4 IL6 CASP5 AIM2 CHMP7 ELANE GSDMC CHMP4B

Column: 12031_2023_2181_MOESM1_ESM.xlsx-Sheet1-Unnamed_2
Caption: 2019; Zou et al. 2022. Forward analysis included a total of 1078 genes (Table **S1**)  Supplementary file1 (XLSX 25 KB)
Genes (87): ATP5MC3 FANCD2 G6PD CRYAB SLC40A1 FTL PHKG2 TP53 CYBB AKR1C3 GSS ACSF2 FTH1 ACO1 PEBP1 VDAC2 MT1G ACSL1 RPL8 ATG7 SLC39A8 MAP1LC3C GCLC SLC7A11 PCBP2 PCBP1 SAT2 CBS ACSL3 FTMT AKR1C2 DPP4 ALOX15 CARS1 SLC11A2 GLS2 HSPB1 AIFM2 VDAC3 SLC3A2 TF SQLE NCOA4 PROM2 CP FDFT1 IREB2 ACSL6 HMGCR PTGS2 NQO1 NFE2L2 AKR1C1 TFRC MAP1LC3A CHAC1 EMC2 GPX4 NFS1 PGD FADS2 LPCAT3 STEAP3 NOX1 HSBP1 ALOX12 PRNP HMOX1 ACSL4 ZEB1 GCLM ACACA SAT1 ALOX5 ACSL5 CD44 SLC1A5 KEAP1 ABCC1 OTUB1 ATG5 CISD1 CS SLC39A14 MAP1LC3B BACH1 GOT1

Column: 12031_2023_2181_MOESM1_ESM.xlsx-Sheet1-Unnamed_3
Caption: 2019; Zou et al. 2022. Forward analysis included a total of 1078 genes (Table **S1**)  Supplementary file1 (XLSX 25 KB)
Genes (365): MTCL1 FEZ1 SH3BP4 HIF1A PRKAG2 VPS13C KDM4A PIK3R2 RRAGB TREM2 CPTP ABL2 UBQLN1 MAPK8 WDR6 HSPB8 ATP6V0C SYNPO2 GBA1 FTH1 ATF6 TAB3 LACRT TRIM65 SQSTM1 DDRGK1 TFEB TP53INP1 MTCL3 ATG5 PAFAH1B2 GSK3B BCL2L11 IKBKG VPS13D ATG7 HUWE1 TBC1D14 WIPI2 TLK2 ATP6V0E1 NOD1 PINK1 LRRK2 FBXL2 USP10 UFL1 UCHL1 AKT1 IRGM TRIM14 CHMP4A UVRAG PIK3C2A USP30 ADRA1A PIM2 EXOC7 FOXO3 UBA5 IL10RA TSC1 ATG2A SMG1 HTR2B PYCARD CASP3 NRBP2 EP300 TP53INP2 HMOX1 TRIML2 PRKAB1 FOXK1 EEF1A1 VPS26B NCOA4 CLU RNF152 PRKAA2 MAP1LC3B ATP6V1C1 TICAM1 PRKN CTTN GOLGA2 ADRB2 TMEM39B DNM1L ATP6V1B1 EXOC1 CAPN1 TBC1D25 MID2 TPCN2 ZKSCAN3 FOXO1 ATP6V0A1 RNF41 DDIT3 UBQLN4 EIF4G2 TBK1 SREBF1 ACER2 PRKD1 NUPR1 RMC1 IL4 HSPA8 OSBPL7 ATP13A2 MAP1LC3C MAP1LC3A TMEM150B CAMKK2 FLCN LEP RIPK2 TRIM38 MAPT HSPB1 SMCR8 DEPDC5 UFM1 FOXK2 EEF1A2 HTT EXOC8 TMEM39A EIF2AK4 SUPT5H ZC3H12A TPCN1 ABL1 STING1 GPSM1 ERN1 LAMP1 MTMR8 SNCA NPRL2 TRIM5 DRAM1 DAP GFAP VPS35 IL10 LEPR SH3GLB1 TRIM6 MLST8 WDFY3 ATP6V1A WDR81 DCN CLEC16A HSP90AA1 USP36 PRKACA KDR CAPNS1 ITPR1 PIP4K2A DRAM2 MET ATP6V0B PSAP QSOX1 AUP1 RNF5 KAT5 MTMR3 TRIM68 AMBRA1 HTRA2 PRKAG3 TRIB3 ATP6V0E2 KLHL22 TMEM59 LAMP3 PLK3 NOD2 ATM ATG13 STK11 ATP6V1E2 CISD2 CSNK2A2 MT3 TSPO TMEM150A ATP6V1B2 HERC1 GNAI3 STAT3 MTCL2 KIF25 BNIP3 WDR41 PJVK LGALS8 FBXO7 STUB1 LAMTOR4 POLDIP2 LRSAM1 DAPL1 PTPN22 SLC38A9 TEX264 FYCO1 NEDD4 RETREG1 PRKAG1 KAT8 GPR137B RRAGA SVIP SNX5 STBD1 ELAPOR1 ATP6V1D RAB7A ATP6V0A2 CDK5 SESN1 NPC1 SPTLC1 CLN3 MAPK15 BOK HDAC6 SNX32 DEPP1 TRIM34 MAPK3 SESN3 RAB39B KEAP1 ERCC4 HGF TSC2 CHMP4B PLK2 TRIM27 RRAGC ATP6V1E1 RAB3GAP1 TMEM150C GSK3A BAG3 TRIM8 ZMPSTE24 PIK3CA CTSA GATA4 SESN2 SCOC ATP6V1H RETREG3 RAB8A MTMR4 IFI16 RPTOR ORMDL3 GAPDH PLEKHF1 MTDH MCL1 PIK3CB WAC WDR24 VPS26A KLHL3 RAB3GAP2 C9orf72 MFSD8 USP13 BCL2 SNX6 TP53 TRIML1 CDC37 PIK3C3 LAMP2 BAD MAP3K7 MTMR9 ATP6V1G1 SEC22B LAMTOR5 GPR137 OPTN SPTLC2 RUFY4 EIF4G1 USP33 FEZ2 DAPK1 DAPK3 TRIM22 CASP1 ULK1 ATP6V1G2 HMGB1 ATP6V0D2 UBQLN2 MFN2 RALB RB1CC1 PIP4K2C PRKAB2 SIRT1 MEFV BMF TAB2 SCFD1 BNIP3L ATG101 PHB2 LZTS1 PARK7 PIP4K2B ATP6V0D1 TOMM7 SNRNP70 SIRT2 SREBF2 TRIM13 PRKAA1 TIGAR WASHC1 LAMTOR3 PHF23 LAMTOR1 NLRP6 CALCOCO2 HAX1 TRIM21 EXOC4 MTOR ATG14 EPM2A RHEB MTM1 RUBCN DAPK2 UFC1 VDAC1 LARP1 ROCK1 BECN1 LAMTOR2 CDK5R1 ATG2B DHRSX FTL IFNG RASIP1 FZD5 RRAGD ATP6V1C2 FBXW7

Column: 12031_2023_2181_MOESM1_ESM.xlsx-Sheet1-Unnamed_4
Caption: 2019; Zou et al. 2022. Forward analysis included a total of 1078 genes (Table **S1**)  Supplementary file1 (XLSX 25 KB)
Genes (94): XIAP IFNAR2 TNF USP21 TRPM7 IFNAR1 TNFRSF10B TNFAIP3 CAMK2B TRAF2 CHMP1A CASP1 RBCK1 AIFM1 SPATA2 STAT1 STAT3 FTH1 TYK2 IFNG FAF1 IL1A CHMP4C GLUD2 JAK1 TNFSF10 SMPD1 CHMP5 JAK3 FTL BCL2 RNF31 TNFRSF1A CYLD CASP8 CHMP4B FADD ZBP1 STAT4 STAT6 TRADD PGAM5 SQSTM1 HSP90AA1 TLR3 IL1B IFNB1 CYBB BAX IL33 JAK2 PYCARD IFNGR2 BID CAPN2 STAT5B CHMP2A GLUD1 PLA2G4A FASLG PPIA CHMP6 VDAC3 BIRC2 RIPK3 CAPN1 VPS4A FAS PARP1 DNM1L CFLAR TRAF5 EIF2AK2 SHARPIN BIRC3 CHMP7 NLRP3 HMGB1 RIPK1 CHMP2B IRF9 ALOX15 MAPK8 STAT5A PPID TICAM1 TLR4 CHMP4A IFNGR1 VDAC2 MLKL TNFRSF10A STAT2 VDAC1

Column: 12031_2023_2181_MOESM1_ESM.xlsx-Sheet1-Unnamed_5
Caption: 2019; Zou et al. 2022. Forward analysis included a total of 1078 genes (Table **S1**)  Supplementary file1 (XLSX 25 KB)
Genes (14): SLC31A1 DLAT ATP7B PDHB LIPT1 FDX1 GCSH LIAS MTF1 DLD ATP7A PDHA1 CDKN2A GLS

Column: 12031_2023_2181_MOESM1_ESM.xlsx-Sheet1-Unnamed_6
Caption: 2019; Zou et al. 2022. Forward analysis included a total of 1078 genes (Table **S1**)  Supplementary file1 (XLSX 25 KB)
Genes (6): MIF AIFM1 OGG1 HSPA1A ADPRS RNF146

Column: 12031_2023_2181_MOESM1_ESM.xlsx-Sheet1-Unnamed_7
Caption: 2019; Zou et al. 2022. Forward analysis included a total of 1078 genes (Table **S1**)  Supplementary file1 (XLSX 25 KB)
Genes (12): BECN1 CTNNA1 ATG7 RUBCN ATG5 CDH1 RHOA RNF146 UVRAG MYH14 CDC42 CYBB

Column: 12031_2023_2181_MOESM1_ESM.xlsx-Sheet1-Unnamed_8
Caption: 2019; Zou et al. 2022. Forward analysis included a total of 1078 genes (Table **S1**)  Supplementary file1 (XLSX 25 KB)
Genes (7): SLC8A1 CAMP PADI4 MMP1 MPO MIA ELANE

Column: 12031_2023_2181_MOESM1_ESM.xlsx-Sheet1-Unnamed_9
Caption: 2019; Zou et al. 2022. Forward analysis included a total of 1078 genes (Table **S1**)  Supplementary file1 (XLSX 25 KB)
Genes (219): SNX4 LRRK2 ARSG CPLX2 HGS SPHK2 HEXA BORCS5 LGALS9 M6PR CLTC AP4S1 PTGDS TMEM106B MILR1 BLOC1S1 SLC17A5 AP1S2 GAA LAPTM4B SGSH PIP4P1 LAPTM5 RUBCNL SUMF1 CTSB IL13RA2 HGSNAT CTSC ACP2 KIT AP3S1 FOXF1 STXBP1 GGA2 CD164 SCARB2 CD63 CTSZ LAMP3 GNS LAMP2 IL4R VAMP8 GALC GCC2 TCIRG1 SQSTM1 KXD1 DEF8 ATP6AP1 AP1M1 SLC11A1 TSLIG3A GUSB DNASE2B CBL CTSG CD68 LYN RAB34 AGA BLOC1S2 PLA2G3 AP1M2 LAT SMPD1 NPC1 GATA2 CTSF CLN5 GNPTAB CTSV PIK3CD NAGLU CTSK SYTL4 CLNK CTSO CTSD LAMP1 CD84 BTK SNAPIN SLC11A2 MYH9 PTGDR NDEL1 MAP6 AP3S2 MFSD8 ARSB GBA1 LAMTOR1 AP3M2 BORCS6 CHGA NPC2 LAPTM4A FLCN DNASE2 LIPA BLK IL13 ACP5 TFEB CLU IGF2R FERRY3 NR4A3 IDS ATP6V0B AP3D1 PLEKHM2 CTSA CLTCL1 PDPK1 TPP1 PIP4K2A NAGPA HSPA8 AP4E1 NEU1 CLTA ARSA PPT2 ARF1 SORL1 ZFYVE16 VPS33B ATP6V0A1 FTL SYK GM2A GLB1 GALNS MANBA FER PSAP CD300A AP4M1 MCOLN1 FGR ARL8B ATP6V0D2 STXBP2 KIF1B NCOA4 VPS4A ASAH1 AP1B1 RAB3A CLN3 MRGPRX2 CTNS VAMP7 S100A13 ATP10B CTSS MAP1LC3A ABCB9 AP3B1 LAT2 PLEKHM1 RAC2 NAGA ATP6V1H NEDD4 SPAG9 ATP6V0D1 GNPTG HYAL1 FUCA1 IDUA AP3B2 UNC13D HEXB FTH1 PIK3CG AP1S3 AP1G1 RAB7A SNX16 AP1S1 CLTB ABCA2 GGA1 NAPSA PIK3C3 FES PSAPL1 PPT1 PLA2G15 MT3 ATP6V0A2 CTSE ATP6V0A4 HDAC6 GLA ENTPD4 SORT1 VPS33A ATP6V0C CTSL AP3M1 CTSW GGA3 LGMN MAN2B1 ADGRE2 ATP13A2 GAB2 IL4 HMOX1 AP4B1 PIP4K2B SNAP23 CTSH HPS6

Column: 12031_2023_2181_MOESM1_ESM.xlsx-Sheet1-Unnamed_10
Caption: 2019; Zou et al. 2022. Forward analysis included a total of 1078 genes (Table **S1**)  Supplementary file1 (XLSX 25 KB)
Genes (6): CHUK CA9 NFKB1 IKBKB RELA IKBKG
